Paper: PMC9547841
Gene lists read by software from the paper's tables and supplementary files (Rummagene). Names were converted to human gene symbols, whatever the organism studied; row order is not kept.

Column: v1.xml-Table_1-Gene_name
Genes (29): ALB AVP CFL1 CHGA CHGB CLU COX7A2 CPE GAPDH GH1 GNAS H4C2 HBA1 HBB LHB MDH2 MIF NMU OXT PCSK1N PCSK2 PDYN PGAM1 POMC PRL SCG2 SCG3 SCG5 TPI1
